Paper: PMC3542204
Source: Rummagene, which extracts columns of genes from supplementary tables. Genes are given as human symbols even where the study used another organism, and not in the table's order.

Column: 1755-8794-5-42-S2.xls-HWE-Unnamed_0; 1755-8794-5-42.nxml--Gene
Caption: results of the statistical analysis of all genotyping data are presented in Additional file **2**  Additional file 2Results of the statistical analysis of all genotyping data  Click here for file
Genes (16): CCR5 STAT1 STAT3 STAT6 IKZF1 CEBPA STAT5A CEBPE NQO1 BAX JAK1 JAK3 NOTCH1 STAT5B NQO2 ARID5B

Column: 1755-8794-5-42-S8.xls-Sheet1-Gene; 1755-8794-5-42-S7.xls-Sheet1-Gene
Caption: probabilities in event-free survival (EFS) and overall survival (OS) are presented in Additional file **8**  Additional file 8The a posteriori probabilities of the different association types in event-free and overall survival  Click here for file
Genes (17): NQO2 STAT6 CCR5 STAT1 JAK3 CEBPE NQO1 ARID5B STAT3 CEBPA IKZF1 AHR JAK1 NOTCH1 STAT5A BAX BCL2
